Paper: PMC11757184
Source: Rummagene, which extracts columns of genes from supplementary tables. Genes are given as human symbols even where the study used another organism, and not in the table's order.

Column: 97148.nxml-Table_4-Node
Genes (13): CENPA, CENPN, ANLN, AURKA, TRIP13, TPX2, CKAP2, CCNB1, CXCL10, CDKN3, CKS2, CDK1, UBE2C

Column: 97148.nxml-Table_5-Node_1
Genes (6): CXCL11, CXCL10, CDK1, AURKA, CCNB1, CENPA

Column: 97148.nxml-Table_5-Node_2
Genes (6): TPX2, CKS2, CENPN, CDK1, CXCL2, CXCL11
